Paper: PMC13763526
Source: Rummagene, which extracts columns of genes from supplementary tables. Genes are given as human symbols even where the study used another organism, and not in the table's order.

Column: v1.xml-Table_1-Gene
Genes (8): BAX, BCL2, CASP3, CCND1, GAPDH, MKI67, PCNA, TP53
